Gene lists read by software from the paper's tables and supplementary files (Rummagene). Names were converted to human gene symbols, whatever the organism studied; row order is not kept.

Genes (1199): ABAT, ABCA4, ABCC12, ABCD3, ABI1, ABL2, ABLIM1, ABTB2, ACER2, ACKR3, ACKR5, ACSL3, ACTL7B, ACVR1, ADAMTS8, ADAMTS9, ADCK1, ADCY7, ADGRB3, ADGRD1, ADGRF1, ADGRG1, ADGRG6, ADGRL3, ADIRF, ADISSP, ADORA2B, ADTRP, AEBP2, AFAP1L1, AFF1, AGAP3, AGK, AGPAT2, AGR2, AGR3, AHCY, AHCYL2, AHNAK2, AIFM2, AJUBA, AKAP6, AKIRIN2, AKR1B15, ALDH8A1, ALKBH8, AMER3, AMN1, AMOTL2, ANK1, ANK3, ANKEF1, ANKRA2, ANKRD10, ANO1, ANO10, ANXA1, ANXA3, AP1G2, APBB2, APOO, AQP3, ARF1, ARFGEF1, ARHGAP12, ARHGAP15, ARHGAP17, ARHGAP25, ARHGAP30, ARHGAP32, ARHGAP42, ARHGAP45, ARHGEF26, ARHGEF28, ARHGEF37, ARK2C, ARL4A, ARL6IP5, ARRDC4, ASAH2, ASAP2, ASB4, ASB7, ASCL2, ASZ1, ATAD2B, ATF7IP, ATG10, ATG5, ATOH1, ATOSA, ATP10D, ATP12A, ATP1A1, ATP1B1, ATP1B3, ATP2B4, ATP2C1, ATP8B1, ATP9A, AVPR1A, B4GALNT3, BAALC, BACH1, BAG3, BAIAP2L1, BARX2, BASP1, BBOX1, BBS10, BCAR1, BCAS4, BCKDHB, BCL10, BCL11A, BCL6, BCL9L, BCO1, BDH1, BFSP1, BHLHE41, BICD2, BMAL1, BMF, BMP4, BRD7, BRI3, BTG3, BTRC, BUD13, C10orf67, C11orf16, C11orf58, C11orf91, C12orf56, C19orf33, C1orf105, C1orf116, C3orf52, C4orf36, C4orf51, C8orf74, CABLES1, CACNA2D3, CACNB4, CALCRL, CALML5, CAMK2A, CAPZA2, CASQ2, CAST, CASZ1, CAV3, CBLB, CBLN1, CBR4, CCDC124, CCDC185, CCDC6, CCDC71L, CCDC83, CCDC88C, CCKBR, CCL20, CCN6, CCNY, CD44, CD47, CD82, CDC42BPG, CDC42EP4, CDC50B, CDCA7L, CDCP2, CDH1, CDH11, CDH12, CDH19, CDH3, CDK5RAP2, CDK6, CDKAL1, CDKN2B, CDON, CEBPA, CELA3B, CELSR2, CEMIP2, CEP112, CEP120, CEP20, CERS6, CFAP90, CFTR, CHD5, CHD9, CHMP4C, CHRM1, CHST11, CIROZ, CISD2, CKAP4, CKB, CLCF1, CLDN1, CLDN15, CLDN24, CLDN4, CLDND1, CLEC16A, CLEC2B, CLK1, CLPTM1L, CLSTN1, CLUL1, CNKSR3, CNTN4, COBL, COL18A1, COL4A1, COL4A4, COL7A1, COMP, COPRS, CORO2A, COX6C, CPM, CPOX, CRABP2, CRACDL, CRCP, CREB5, CRIM1, CRISPLD2, CRTAM, CRYBG3, CSGALNACT1, CSMD1, CSNK1E, CSRNP3, CST7, CTAGE1, CTDSP2, CTNNB1, CTNND1, CTSB, CTSC, CTSH, CTSO, CWC27, CWH43, CXADR, CXCR1, CYB5A, CYB5R1, CYP24A1, CYP27C1, CYREN, DAAM1, DAB2IP, DAP, DAPP1, DARS1, DCN, DDX24, DDX25, DEFB1, DENND10, DENND3, DGKA, DGKH, DGUOK, DHFR, DHODH, DHX8, DIP2B, DIPK1C, DLG1, DLG5, DLGAP4, DLK1, DLX2, DMAC1, DMRTB1, DNAJB2, DNAJB6, DNAJC5B, DNAJC6, DNASE2B, DOCK1, DOCK10, DPH6, DPP10, DPY19L1, DRAM1, DRC9, DSC1, DSC3, DSG1, DSG2, DSP, DUOX1, DUSP10, DUSP16, DUSP5, DUSP7, DUSP8, DYNAP, DYRK1A, DYRK2, E2F8, EBLN2, ECHDC1, ECHDC3, ECT2L, EDIL3, EED, EEF2K, EFNB2, EGF, EGFR, EGLN3, EGR3, EHF, EIPR1, ELF1, ELF2, ELF3, ELK3, ELOVL7, EMCN, EML5, EML6, EMP2, ENTPD6, EPB41L4B, EPCAM, EPGN, EPHA1, EPHA2, EPHB1, EPHB3, EPHB6, EPPK1, EPS15, ERGIC1, ERLIN1, ESM1, ESR1, ESRP1, ESRP2, ESRRG, ESYT3, ETS1, ETV5, EVC, EXT1, F2RL1, FA2H, FABP12, FABP7, FADD, FAIM, FAM110C, FAM13A, FAM151B, FAM168B, FAM174A, FAM177B, FAM216B, FAM9B, FANCC, FANK1, FAT2, FBLN1, FBXL19, FDFT1, FER, FERMT1, FEZ2, FGD2, FHDC1, FHL2, FIGNL1, FMNL2, FNBP1L, FNTB, FOS, FOXE1, FOXJ2, FOXK2, FOXN1, FOXN3, FOXP1, FOXQ1, FRMD4A, FRMD4B, FRMD6, FRMPD1, FRYL, FST, FXYD4, FZD1, GAB4, GABARAPL2, GABRA4, GADD45G, GALNT11, GALNT15, GALNT17, GALNT18, GALNT3, GALNT5, GAREM1, GAS7, GATA3, GATA6, GATAD2A, GBE1, GDF7, GFOD1, GFRA1, GGACT, GIPC2, GJA1, GJA3, GLRX3, GLS, GLYAT, GLYATL1, GLYATL2, GNAI1, GNG10, GOLGA7B, GPC3, GPR15LG, GPR171, GPR180, GPR37, GPR87, GPRIN2, GPT2, GPX2, GRB14, GRB7, GRHL2, GRHL3, GRID1, GRIK5, GRIP2, GSE1, GSG1, GSK3B, GSN, GSTA3, GTF2A1, GTF2I, GTF3C1, GUCY1A2, H4C16, HACD3, HASPIN, HDAC7, HDC, HDGF, HECA, HEMK2, HES1, HES2, HILPDA, HIP1R, HLF, HMGA2, HMGCR, HMGCS1, HOPX, HOXC13, HR, HRH4, HS1BP3, HS3ST1, HS6ST1, HSBP1, HSBP1L1, HSD17B2, HSD17B4, HSPA12A, HSPB3, HSPBAP1, HTRA3, ICA1L, ID1, ID3, IDS, IFNA5, IFNK, IGSF9, IGSF9B, IKBKB, IL1RN, IL20, IL20RB, IL22, IL24, IL37, IL6R, IMMP2L, INO80C, INPP1, INSM2, INSYN2A, IPCEF1, IPO11, IPPK, IQGAP2, IRAK1BP1, IRF2BP2, IRF6, IRX2, IRX6, ITGA6, ITGAD, ITGAV, ITGB6, ITGB8, ITLN2, ITPR2, ITPR3, ITPRIP, JAK2, JARID2, JDP2, JMJD1C, JMY, KAT2B, KATNIP, KAZN, KCNB2, KCNC4, KCNK1, KCNK10, KCNN4, KCNS3, KCNU1, KCNV1, KCTD1, KCTD15, KCTD8, KDM4B, KHDC1, KIAA1217, KIDINS220, KIF16B, KIF2A, KIF4B, KIF5B, KIFC3, KLF10, KLF13, KLF3, KLF5, KLHDC7B, KLHL29, KLRG2, KREMEN1, KRR1, KRT78, KRT8, KRTAP24-1, KSR1, KSR2, KY, KYNU, LAD1, LAMA3, LARGE2, LDHD, LEPROT, LFNG, LGALS3, LHFPL2, LIMK1, LIPG, LIPH, LLGL1, LMO1, LMO7, LMTK2, LPAR3, LPAR6, LPCAT1, LRAT, LRATD1, LRRC1, LRRC20, LRRC8D, LRRN3, LSG1, LSM5, LTBP1, LTBP2, LY9, LYN, LYPD6B, LYSMD2, LYST, MAB21L4, MAF, MAGEF1, MAGI1, MAL2, MAML3, MAP2, MAP3K9, MAP7, MAPK4, MAPRE2, MAST4, MAT2B, MATN2, MBD2, MBL2, MBP, MCFD2, MED4, MEF2A, MEIG1, MET, MFSD6, MGAT5, MGST2, MICAL2, MICU2, MMD, MMP20, MPHOSPH6, MRPS10, MST1R, MTHFD1L, MTHFD2L, MTSS1, MTURN, MUC15, MYB, MYCBPAP, MYH3, MYL5, MYO1B, MYO5B, MYOF, MYRFL, N4BP1, NAB2, NAGK, NAV2, NCK2, NCKAP5, NDC80, NDST1, NDUFA12, NDUFB4, NDUFB6, NEDD1, NEDD4, NEDD4L, NEIL3, NEMP2, NET1, NEURL1B, NFATC1, NFATC3, NFIA, NFRKB, NGEF, NHSL3, NIM1K, NIPAL1, NKPD1, NMNAT2, NMRK1, NMU, NOD2, NOX1, NOXO1, NPNT, NPR3, NPY4R, NPY4R2, NR1D2, NR2C1, NRAP, NRARP, NRBF2, NREP, NRG1, NSFL1C, NSMAF, NSUN6, NTN4, NTRK2, NTS, NUAK1, NUS1, OAF, OLFML2A, ONECUT1, ONECUT2, OPN5, OPRK1, OR2K2, OR9Q1, ORM1, OSTF1, OTOGL, OTOS, OTUB1, OTUD1, OXR1, P2RX4, P2RX7, P2RY1, P2RY2, PAG1, PAK6, PALLD, PANX1, PAPSS1, PARD3, PARD6B, PARD6G, PARM1, PAX6, PBOV1, PBRM1, PBX1, PCDH7, PCDH8, PCLO, PCSK5, PDCL2, PDE10A, PDE4B, PDLIM2, PDLIM5, PDS5A, PDZK1IP1, PDZRN3, PEF1, PFKFB3, PGAP4, PGLYRP3, PGM1, PHGDH, PHLDB2, PHYHIP, PID1, PIEZO1, PIK3C2G, PIK3R1, PIM3, PKIA, PKN2, PKP1, PKP3, PKP4, PLA2G4B, PLAGL2, PLB1, PLD1, PLEK2, PLEKHA5, PLEKHA7, PLEKHF1, PLEKHF2, PLEKHG6, PLEKHH2, PLEKHM3, PLIN2, PLSCR2, PLXDC2, PLXNA1, PMAIP1, PMEPA1, PNLIPRP2, PNLIPRP3, PNOC, PNRC1, PON3, PPARGC1A, PPFIBP2, PPIF, PPP1R14C, PPP1R1C, PPP1R3C, PPP2R2A, PPP5C, PRAG1, PREP, PRKCH, PRLHR, PRLR, PRMT6, PROC, PROM2, PRORP, PRR5-ARHGAP8, PRRG4, PRSS16, PRSS22, PRTFDC1, PSD2, PTER, PTGS2, PTP4A3, PTPN14, PTPRB, PTPRF, PTPRK, PTPRZ1, PUS10, PYDC2, PYGL, QSOX1, RAB10, RAB23, RAB24, RAB27B, RAB35, RAB3GAP2, RAB9A, RABGGTA, RAD51B, RAF1, RAG2, RALA, RALB, RALGAPA2, RANBP6, RAP2B, RAPGEF1, RAPGEF2, RAPGEF5, RARG, RARRES1, RASA3, RASAL2, RASSF6, RB1CC1, RBBP8, RBCK1, RBFOX2, RBM47, RBP1, RBP2, RBSN, RDH12, RECQL, REV1, RGL1, RGS12, RGS18, RGS20, RGS3, RHOF, RHOJ, RHOV, RIMS1, RMI2, RNASE7, RND3, RNF128, RNF152, RNF217, RNF24, ROBO1, ROR2, RP1L1, RPA3, RPL26L1, RRAGD, RREB1, RRM1, RSAD1, RSPH1, RSPO2, RTN4RL2, RUNX2, RYK, S100A16, SACK1A, SACK1B, SACK1F, SALL3, SAMD5, SASH1, SBSN, SCCPDH, SCIN, SCN2A, SCNN1B, SCOC, SDC1, SDCBP2, SDK1, SDR16C5, SDR9C7, SEC63, SEL1L3, SEMA4B, SEPTIN10, SEPTIN9, SERGEF, SERP2, SERPINB1, SERPINB13, SERPINB2, SFN, SFSWAP, SFXN1, SGK1, SGMS1, SGPL1, SGPP2, SH2D4B, SH2D6, SH3BP4, SH3GL2, SH3PXD2A, SH3PXD2B, SH3RF2, SH3TC1, SHH, SHROOM1, SIGLEC15, SIM2, SIPA1L2, SLC10A6, SLC12A7, SLC13A4, SLC16A14, SLC19A2, SLC1A2, SLC22A23, SLC22A3, SLC24A3, SLC25A31, SLC25A46, SLC25A51, SLC2A1, SLC2A13, SLC30A1, SLC31A2, SLC34A2, SLC35D4, SLC38A11, SLC38A4, SLC44A3, SLC47A2, SLC48A1, SLC4A4, SLC5A1, SLC6A1, SLC7A8, SLC9A2, SLCO3A1, SLITRK6, SMAD3, SMCO4, SMNDC1, SMOX, SNN, SNX10, SNX19, SNX29, SNX32, SNX33, SNX9, SOCS1, SOD3, SOFU1, SORL1, SOSTDC1, SOX21, SP8, SPACA1, SPATA13, SPATA17, SPATA18, SPATS2L, SPEF2, SPIDR, SPINK4, SPINK5, SPINT1, SPMIP3, SPOPL, SPRED2, SPRR1B, SPRR4, SPTB, SPTLC3, SPTSSA, SPTSSB, SQLE, SQOR, SREBF1, SREK1IP1, SRRD, SRSF7, SSBP2, SSR1, SSUH2, ST14, ST3GAL6, ST8SIA1, STAM2, STARD13, STATH, STAU2, STEAP4, STK16, STK24, STK33, STK38L, STON2, STOX1, STOX2, SUCO, SULT6B1, SUSD4, SUSD6, SVOPL, SYNC, SYNE2, SYNJ2, TACSTD2, TAF1B, TAGLN2, TANC1, TARS1, TBC1D1, TBC1D14, TBC1D4, TBC1D9, TCEA3, TCP11, TDRD5, TEAD3, TEKT5, TENM2, TENM3, TET2, TEX13B, TEX26, TFAP2C, TFCP2L1, TFDP2, TGFA, TGFBI, TGFBR2, TGIF1, TGM4, THBS2, TINCR, TIPARP, TIPE3, TJP2, TKTL2, TMC7, TMEM123, TMEM131, TMEM131L, TMEM14A, TMEM14B, TMEM17, TMEM184A, TMEM200C, TMEM208, TMEM265, TMEM40, TMEM52B, TMEM61, TMEM64, TMEM81, TMEM95, TMPRSS11F, TMTC2, TNFAIP8, TNFRSF19, TNFRSF25, TNFSF10, TNNT2, TNRC18, TNS3, TNS4, TOM1, TOM1L1, TP53AIP1, TP53I11, TP63, TP73, TPD52L1, TPO, TPPP3, TPRG1, TRAF3IP2, TRAF7, TRANK1, TRIB1, TRIB2, TRIM2, TRIM29, TRIM32, TRIP6, TRPM7, TRPS1, TRPV3, TRPV6, TSHZ2, TSKU, TSLP, TSNARE1, TSPAN13, TSPAN14, TSPAN5, TSPAN9, TSPEAR, TSSK1B, TTC39C, TTC6, TTC8, TWIST2, TXN, TXNDC5, TXNRD1, TYW3, UBAC2, UBASH3B, UBE2U, UBXN4, UCHL1, UFL1, ULK1, UMODL1, UPP2, USP2, USP43, USP54, USP6NL, UTP11, UTS2B, UXS1, VANGL1, VDAC2, VDR, VGLL4, VIPR1, VNN2, VOPP1, VPS37B, VSNL1, VSTM4, VWA2, WAPL, WASF2, WDR33, WNT16, WNT2, WNT2B, WWC1, WWOX, XCL1, XKR5, XYLT1, YTHDF3, ZBED11, ZBED2, ZBTB10, ZBTB18, ZBTB7B, ZBTB7C, ZC3H12C, ZCCHC2, ZDHHC22, ZFP36L1, ZFP64, ZMAT4, ZNF133, ZNF18, ZNF254, ZNF385A, ZNF407, ZNF532, ZNF648, ZNF662, ZNF675, ZNF704, ZNF860, ZWINT
Column: 41467_2020_19702_MOESM8_ESM.xlsx-Sheet1-Unnamed_34
Caption: from each cell type were compared with the remaining samples, and a total of 1**4**  Supplementary Data 4

Genes (1728): ABCA4, ABCC4, ABCD2, ABHD12B, ABHD13, ABL2, ABLIM1, ABTB3, ACAD9, ACBD5, ACKR3, ACOXL, ACSF3, ACSL6, ACTA2, ACTBL2, ACTN4, ACTR3, ACVR1, ACVR1B, ACVR2A, ACYP2, ADAM19, ADAMTS12, ADAMTS6, ADAP1, ADAR, ADARB1, ADCYAP1R1, ADGRE5, ADGRG1, ADGRG6, ADO, ADRB1, ADRB2, ADSL, ADSS2, ADTRP, AFAP1L1, AFF1, AFF2, AFF3, AGAP1, AGAP2, AGPAT5, AGR3, AHR, AIG1, AIM2, AKAP13, AKAP7, AKIRIN2, AKNA, AKT3, ALDH1L2, ALDH3A1, ALKBH3, ALOX5AP, ALPK2, AMBN, AMIGO1, AMPD3, AMZ1, ANAPC10, ANK3, ANKDD1A, ANKH, ANKMY2, ANKRD22, ANKRD46, ANKRD55, ANTXR2, ANXA1, ANXA11, ANXA2, ANXA4, ANXA5, ANXA6, AOAH, AP1S3, AP3S1, APAF1, APBB1, APBB1IP, APOA1, APOBEC1, APOBEC3H, APOD, APOH, APOL6, ARAP3, ARB2A, ARF6, ARG1, ARHGAP12, ARHGAP15, ARHGAP18, ARHGAP25, ARHGAP26, ARHGAP5, ARHGAP9, ARHGEF1, ARHGEF12, ARHGEF28, ARHGEF3, ARHGEF7, ARHGEF9, ARID1B, ARID4B, ARID5B, ARL4A, ARL4C, ARL6IP6, ARMC2, ARPC2, ARPC5L, ARPP19, ARRDC3, ARSJ, ASAH2, ASB2, ASB4, ASCC3, ASF1A, ASNSD1, ATAD1, ATF7IP, ATG14, ATG16L1, ATG7, ATM, ATP10A, ATP10D, ATP11B, ATP12A, ATP2B1, ATP2B2, ATP5IF1, ATP5MG, ATP6V0A4, ATP6V1B2, ATP8A1, ATP9B, ATXN7, ATXN7L1, AVEN, AZI2, B2M, B3GNT2, B4GALT3, B4GALT5, BACH2, BAG3, BANK1, BATF, BAZ2A, BBS9, BCAR3, BCAT1, BCKDHB, BCL11B, BCL2, BCL2A1, BCL2L14, BCL6, BCL9, BICD1, BICDL1, BIN1, BIRC2, BLTP1, BLZF1, BMAL1, BMERB1, BMP2K, BNIP2, BOLL, BORCS5, BPGM, BPNT2, BRD1, BRDT, BRI3BP, BRIP1, BTAF1, BTBD19, BTBD9, BTLA, BUB3, C10orf67, C12orf42, C16orf54, C16orf82, C1GALT1, C1orf105, C1orf162, C3orf52, C4orf17, C5orf58, C7orf25, C8B, CA8, CAB39, CABCOCO1, CACNA2D1, CACUL1, CALHM3, CAMK1D, CAMK2D, CAMK4, CAPN2, CAPSL, CARD11, CARD16, CARD18, CARHSP1, CASP12, CASP6, CASP8, CBLB, CC2D2B, CCDC141, CCDC152, CCDC167, CCDC192, CCDC6, CCDC71L, CCDC80, CCDC88C, CCDC91, CCN2, CCN6, CCND3, CCNI, CCNI2, CCNL1, CCR4, CCR6, CCR9, CCSER2, CD180, CD2, CD200R1, CD226, CD244, CD247, CD27, CD274, CD28, CD38, CD3E, CD44, CD47, CD5, CD53, CD55, CD58, CD6, CD69, CD79A, CD82, CD84, CD8A, CD96, CDC123, CDC14A, CDC42EP3, CDC42SE2, CDC7, CDH13, CDK13, CDK14, CDK17, CDK5R1, CDK5RAP1, CDK6, CDKAL1, CDKL1, CDKL4, CEBPD, CELF2, CEMIP2, CENPC, CENPF, CENPM, CENPU, CEP120, CEP128, CEP68, CEP78, CEP85L, CFAP20DC, CFAP210, CFAP299, CFAP36, CFAP54, CFLAR, CH25H, CHD7, CHDH, CHGB, CHI3L2, CHMP7, CHODL, CHRAC1, CHRM3, CHRNA1, CHST11, CHST14, CHST2, CHSY1, CIB1, CIP2A, CLCC1, CLCN3, CLDN2, CLEC16A, CLEC4D, CLIC5, CLNK, CMC1, CMTM6, CMTM7, CMTM8, CNDP2, CNIH1, CNIH3, CNST, CNTRL, COA1, COL10A1, COL26A1, COL5A2, COL6A3, COLGALT2, COQ2, CORO1A, CORO7, COTL1, COX11, COX20, CP, CPD, CPEB3, CPNE8, CPOX, CRACR2A, CRB2, CRBN, CREBL2, CRIM1, CRTAM, CRYBG3, CRYGS, CRYZ, CSF2, CSGALNACT1, CSGALNACT2, CSNK1G3, CSNK2A3, CST7, CSTF2, CTAGE1, CTHRC1, CTLA4, CTNNA3, CTR9, CTSC, CTTN, CUBN, CUL1, CUX2, CWC27, CXCL13, CXCR4, CXCR5, CXCR6, CXorf58, CYBC1, CYFIP2, CYP2F1, CYRIB, CYTH3, CYTIP, DAAM1, DAB1, DAD1, DAOA, DAPK2, DAPP1, DCHS2, DCK, DCN, DCP2, DCT, DCUN1D5, DDC, DDHD1, DDX43, DEF6, DENND5A, DEPDC1B, DEPDC7, DERL1, DGKA, DGKD, DHRS12, DHRS9, DHX9, DIAPH1, DIPK1A, DLEC1, DLG5, DMAC1, DMBT1, DNAH6, DNAH8, DNAI7, DNAJA2, DNAJB12, DNAJC1, DNAJC10, DNAJC13, DNAJC5B, DNMBP, DNMT3A, DOCK10, DOCK11, DOCK2, DOCK3, DOCK8, DOCK9, DPF3, DPP4, DPY19L1, DRC11, DRD3, DTHD1, DTNA, DTNB, DUSP10, DUSP16, DUSP2, DUSP4, DUSP5, DUSP6, DYDC2, DYNLT3, DYRK2, E2F7, EBF4, ECRG4, ECSCR, EDAR, EEA1, EEIG1, EEIG2, EEPD1, EFHC1, EFNA5, EGLN3, EGR2, EHF, EIF2D, EIF3E, EIF3H, EIF3J, ELAPOR1, ELAPOR2, ELF1, ELF4, ELK3, ELL2, ELMO1, ELMO2, ELOVL5, ELOVL6, EMB, EMCN, EMILIN2, ENPP6, EOGT, EOMES, EPAS1, EPC1, EPC2, EPG5, EPHA4, EPRS1, EPS15, EPS15L1, ERAP1, ERC1, ERCC6L2, EREG, ERI1, ERMP1, ESD, ETS1, ETV1, EVA1C, EVL, EXOC6, EXT1, EZH2, EZHIP, F2R, FAF1, FAM107B, FAM117A, FAM117B, FAM133B, FAM167A, FAM174A, FAM178B, FAM187B, FAM20B, FAM241A, FAM3C, FAM76B, FAM78A, FAM8A1, FAM9C, FAR2, FARS2, FASLG, FASN, FASTKD5, FBLN7, FBP1, FBXL14, FBXO10, FBXO11, FBXO15, FBXO32, FBXO34, FBXO48, FBXW11, FBXW7, FBXW8, FCGBP, FCMR, FERMT2, FGD3, FGF1, FGFBP3, FHIP2A, FHIT, FIGNL1, FKBP15, FLVCR2, FNDC1, FNDC3B, FNDC7, FNDC9, FOCAD, FOS, FOXB1, FOXC1, FOXD1, FOXJ1, FOXJ2, FOXN2, FOXN3, FOXO1, FOXO3, FOXP1, FOXP2, FRMD3, FRMD4A, FRMD4B, FRMPD3, FRYL, FSBP, FSCN1, FSD1L, FURIN, FXYD4, FYB1, FYCO1, FYN, G2E3, G3BP2, G6PC2, GABRA4, GAL3ST2, GALK2, GALM, GALNT10, GALNT11, GALNT17, GALNT2, GALNT3, GALNT4, GAP43, GARIN3, GARRE1, GATA3, GATD3, GBP2, GBP5, GCG, GCHFR, GCNT1, GCNT4, GCSAM, GDF10, GDI2, GDNF, GFI1, GFOD1, GGA2, GHSR, GIMAP8, GJA10, GLCCI1, GLG1, GLIPR1, GLIS3, GLS, GMPR, GMPS, GNA13, GNAQ, GNB5, GNG2, GNPTAB, GOLGA1, GOLGA6L7, GOLM1, GOPC, GORASP2, GPBP1, GPD1L, GPR12, GPR15, GPR150, GPR155, GPR160, GPR171, GPR174, GPR183, GPR25, GPR65, GPR68, GPR88, GPRIN3, GRAMD1B, GRAMD2B, GRAP2, GRB10, GREM2, GRHPR, GRID1, GRK5, GRK6, GRM4, GRM5, GSR, GTF3A, GTF3C6, GTPBP8, GXYLT1, GYG1, GYPC, GYS2, GZMA, GZMB, GZMK, H1-8, H4C8, HACD4, HACE1, HADH, HAVCR1, HBS1L, HCLS1, HCN2, HDAC7, HDC, HDDC2, HECA, HECTD2, HELB, HEMK2, HENMT1, HERC3, HERC6, HEXB, HHAT, HIF1A, HINT1, HIVEP1, HIVEP2, HIVEP3, HMBOX1, HMCES, HMGB1, HMSD, HNRNPA3, HNRNPD, HNRNPL, HOXB1, HPCAL1, HPSE, HS3ST1, HSBP1L1, HSH2D, HSPA8, HTRA4, IAH1, IBA57, ICA1, ICAM2, ICOS, IDH2, IDS, IFI16, IFI44, IFIT1B, IFIT3, IFNA1, IFNA6, IFNAR2, IFNG, IFRD1, IGFBP3, IGSF6, IKZF1, IKZF2, IKZF3, IL10, IL12RB2, IL13, IL15RA, IL17C, IL17RC, IL18R1, IL19, IL1B, IL2, IL20RA, IL21, IL21R, IL22, IL22RA2, IL23R, IL26, IL2RA, IL2RB, IL37, IL5RA, IL6ST, IL7R, INAVA, INO80, INPP1, INPP4A, INPP4B, IPCEF1, IPMK, IQGAP2, IQSEC1, IRAG2, IRF1, IRF2BP2, IRF4, IRGM, ISCA1, ITGA2, ITGA4, ITGA6, ITGAE, ITGB1, ITGBL1, ITK, ITM2B, ITPK1, ITPKB, ITPR1, ITPRIPL1, IVNS1ABP, JAK1, JAK2, JAKMIP1, JAKMIP2, JARID2, JAZF1, JCAD, JMJD1C, JPH2, KALRN, KANK1, KBTBD8, KCNA2, KCNA6, KCNAB1, KCNN3, KCNQ5, KCTD16, KCTD18, KCTD6, KDM8, KIAA0040, KIAA0319L, KIAA0825, KIAA1671, KIF13B, KIF14, KIF21A, KIF21B, KIF2A, KLF10, KLF12, KLF13, KLF2, KLF6, KLF9, KLHL2, KLHL42, KLHL6, KLRG1, KNCN, KPNA1, KPNA5, KRAS, KRR1, KRT85, KRTAP12-3, KRTAP16-1, KRTAP19-8, KRTAP21-3, KSR1, L3MBTL3, LAMA2, LAMA3, LAMA4, LARP1, LAX1, LCK, LCLAT1, LCP1, LCP2, LDHD, LDLRAD4, LEF1, LEFTY1, LEPROTL1, LHX9, LIAT1, LIPM, LITAF, LMNB1, LMO7, LMOD3, LNPEP, LOC102725191, LPAR3, LPAR6, LPCAT1, LPIN1, LPIN2, LPP, LRBA, LRFN5, LRGUK, LRIG1, LRP12, LRRC34, LRRC37A3, LRRC58, LRRC63, LRRC8C, LRRC8D, LRRN3, LRTM2, LTBP1, LTBP2, LY86, LY9, LYSMD2, LZTS1, MAB21L2, MAF, MAFA, MAGED1, MALT1, MAN1B1, MAN1C1, MAP1B, MAP2K2, MAP2K5, MAP2K6, MAP3K1, MAP3K20, MAP3K7, MAP3K8, MAP4K4, MAP7D3, MAP9, MAPKAP1, MAPKAPK2, MAPRE2, MAS1, MAST4, MATCAP2, MATK, MBNL1, MBOAT1, MBP, MCCC2, MCF2, MCF2L2, MCM3, MCOLN2, MCOLN3, MCPH1, MCRIP1, MCTP1, MCUB, MDFIC, MDM4, MEAK7, MED12L, MED30, MED4, METTL13, METTL21C, MEX3C, MFAP5, MGARP, MGAT1, MGAT2, MGAT5, MGMT, MIA2, MIA3, MICALL2, MINDY3, MKI67, MLANA, MLLT10, MMP24, MMRN1, MNAT1, MOCS2, MPC1, MPHOSPH9, MPP7, MPRIP, MREG, MRM1, MRPL36, MRPS30, MRPS31, MRPS33, MSANTD1, MSL2, MSL3, MTCL1, MTF2, MTG1, MTMR2, MTMR6, MTSS1, MTUS1, MVB12B, MXD4, MYB, MYL12B, MYL4, MYO16, MYO1B, MYO1G, MYO5A, MYO5C, MYO6, MYSM1, MZB1, N4BP1, NAB1, NABP1, NAIF1, NAMPT, NAP1L4, NAPG, NBAS, NCALD, NCAPG2, NCAPH, NCK2, NCKAP1L, NCOA7, NCOR2, NCR2, NDC80, NDFIP1, NDFIP2, NDNF, NDUFB9, NDUFV2, NEB, NECTIN3, NEDD4, NEDD4L, NEDD9, NEIL3, NEK2, NEK6, NEK7, NELL2, NEMP2, NFATC2, NFIB, NFKBIA, NHSL1, NIBAN1, NID1, NINJ2, NIPA1, NIPAL1, NLRC5, NMBR, NME9, NMRAL1, NMT2, NNMT, NOD1, NOL10, NOM1, NOP58, NOS2, NPC1, NPY, NR2C1, NR5A2, NRP1, NSD3, NSMAF, NSMCE2, NT5C3A, NTPCR, NUGGC, NUP210, NUP210L, NYX, OASL, OAZ2, ODAPH, ODF1, OGDH, OGFRL1, OLIG3, ONECUT1, OPCML, OPRM1, OPTN, OR4E1, OR4N4, OR5K2, OSBPL3, OSBPL8, OSM, OSTF1, OSTM1, OTUD1, OTULIN, OXNAD1, P2RY10, PABPC1, PAG1, PALLD, PALM2AKAP2, PAM, PAQR8, PARD3B, PARP1, PARP8, PATJ, PBX3, PBX4, PBXIP1, PCGF5, PCSK1, PCSK5, PDCL3, PDE3B, PDE4B, PDE4D, PDE7A, PDE7B, PDK3, PDS5B, PDSS1, PELI1, PELO, PEX14, PEX2, PFKP, PGAP1, PGM2, PHF19, PHLDA1, PHLDB2, PHLPP1, PHTF1, PHTF2, PICALM, PIGL, PIK3CB, PIK3R1, PIK3R5, PIM1, PIP4K2A, PKIA, PKN1, PKP4, PLAAT4, PLAC8, PLAGL1, PLCB1, PLCB2, PLCL1, PLCL2, PLCXD2, PLEK, PLEKHA5, PLEKHF1, PLEKHF2, PLEKHG1, PLEKHG7, PLSCR1, PLXNC1, PMAIP1, PNKD, POC5, PODXL, PODXL2, POFUT4, POLI, POLQ, POLR1E, POMT1, POP4, POU3F4, PPAN-P2RY11, PPARGC1A, PPIF, PPM1M, PPP1R12A, PPP1R21, PPP1R2C, PPP2R2B, PPP2R5C, PPP4R2, PRCP, PRDM1, PRDM11, PRDM14, PRDM2, PRDM8, PREP, PREX1, PRF1, PRIM2, PRIMPOL, PRKACB, PRKAG2, PRKCH, PRKCQ, PRKDC, PROK2, PRP4K, PRPF38A, PRPF39, PRPSAP2, PRR5L, PRTFDC1, PRUNE2, PSD4, PSMA1, PSMA6, PSMA8, PSMD14, PSTPIP1, PSTPIP2, PTAFR, PTCH1, PTEN, PTGDR, PTGER4, PTGFRN, PTGR3, PTP4A3, PTPN14, PTPN18, PTPN2, PTPN21, PTPN22, PTPN4, PTPRC, PTPRJ, PTTG2, PVRIG, PWP2, PXN, PXYLP1, PYROXD1, QKI, QTMAN, RAB10, RAB11FIP4, RAB27A, RAB27B, RAB37, RAB3GAP1, RAB4A, RABAC1, RABGAP1L, RABGGTB, RABL3, RALGPS1, RANBP6, RANBP9, RAP1B, RAP1GAP2, RAP1GDS1, RAPGEF1, RAPGEF6, RAPH1, RARS1, RASA2, RASA3, RASGEF1A, RASGEF1B, RASGRF2, RASGRP1, RASSF2, RASSF5, RAVER2, RB1CC1, RBCK1, RBL2, RBM26, RBM38, RBM47, RBMS1, RBPJ, RCBTB1, RCSD1, REDIC1, REEP5, RELB, REPS1, RERE, RERGL, REV3L, RFC1, RFTN1, RFX3, RGCC, RGL4, RGMA, RGS1, RGS10, RGS2, RGS3, RGS9, RGSL1, RHOG, RHOH, RIC8B, RILPL2, RIN3, RIOX2, RIPOR2, RLBP1, RLN1, RLN2, RMDN1, RMDN3, RMP64, RNASET2, RNF125, RNF144A, RNF152, RNF24, RNLS, RNPC3, RORA, RPL39L, RPLP1, RPS6KA1, RPS6KA3, RPS6KA5, RRAS2, RREB1, RSPH1, RSU1, RTF2, RTKN2, RTN4, RTN4IP1, RUFY3, RUNX1, RUNX2, RUVBL1, RYK, S100A6, S100PBP, S100Z, S1PR4, SACK1D, SACM1L, SAMD13, SAMD3, SAMD9, SAMSN1, SAP25, SAR1A, SARAF, SATB1, SATB2, SAV1, SBF1, SBF2, SBNO2, SCARB2, SCART1, SCLT1, SCML4, SCYL3, SDK1, SEC23A, SEC31B, SEC61A2, SEH1L, SEL1L3, SELENON, SEM1, SEMA4D, SENP6, SERINC5, SERPINB6, SERPINB7, SETBP1, SETD7, SFRP2, SFXN1, SGCD, SGK1, SGMS1, SH2D1A, SH2D2A, SH3GLB1, SH3KBP1, SHC4, SHH, SHISA2, SHISA5, SHLD1, SIDT1, SIGLEC15, SIK3, SIPA1L1, SIPA1L2, SLA, SLAIN1, SLAMF1, SLAMF6, SLC14A1, SLC14A2, SLC19A1, SLC1A2, SLC22A16, SLC23A2, SLC24A2, SLC25A13, SLC25A26, SLC25A32, SLC25A46, SLC2A13, SLC2A3, SLC30A7, SLC37A1, SLC37A3, SLC38A1, SLC39A10, SLC41A3, SLC44A1, SLC4A8, SLC71A1, SLC9A9, SLF1, SLFN11, SLK, SLMAP, SLX4IP, SMAD3, SMAD7, SMARCA2, SMARCE1, SMCO4, SMG6, SMIM20, SMIM3, SMKR1, SMPD3, SMS, SMYD3, SNAI2, SNAP47, SNORC, SNTB1, SNX10, SNX20, SNX30, SNX9, SOAT1, SOCS1, SORL1, SP100, SP140, SP140L, SP4, SPAG1, SPATA13, SPATA25, SPATS2L, SPEF2, SPG11, SPIN1, SPINK2, SPMIP3, SPOCK2, SPON1, SPOPL, SPTBN1, SPTSSB, SQSTM1, SRD5A3, SREBF2, SREK1, SRFBP1, SRGN, SRP19, SRSF7, SSBP2, SSH2, SSR3, SSTR1, SSX2IP, ST3GAL1, ST6GAL1, ST6GALNAC3, ST8SIA1, ST8SIA4, ST8SIA6, STAC2, STAG1, STAG2, STAM, STAMBP, STAMBPL1, STAP1, STARD13, STAT4, STAT5B, STIM2, STK10, STK16, STK17A, STK17B, STK24, STK39, STK40, STRA8, STRBP, STT3B, STX11, STX2, STX3, STX8, SULT1B1, SURF4, SUSD1, SUSD3, SYNE1, SYNE2, SYTL2, SYTL3, TAB2, TAF4B, TAFA1, TAGAP, TAGLN3, TANK, TARP, TATDN2, TBC1D1, TBC1D10C, TBC1D14, TBC1D20, TBC1D22A, TBC1D2B, TBC1D31, TBL1X, TBL1XR1, TBPL1, TC2N, TCEANC, TCF7, TENT4A, TENT4B, TENT5C, TESPA1, TEX13C, TEX30, TGFBI, TGFBR2, TGFBR3, THADA, THBS1, THEM4, THEMIS, TIAM1, TIAM2, TIFA, TIGIT, TIMD4, TIPARP, TLE3, TLK1, TLL1, TLR5, TLR6, TMA16, TMC1, TMC8, TMEM106B, TMEM116, TMEM120A, TMEM131L, TMEM135, TMEM156, TMEM161B, TMEM163, TMEM178B, TMEM185B, TMEM200A, TMEM207, TMEM243, TMEM244, TMEM245, TMEM272, TMEM43, TMEM64, TMEM67, TMEM86A, TMOD3, TMPRSS11E, TMPRSS4, TMX3, TMX4, TNFAIP8, TNFRSF10A, TNFRSF1B, TNFRSF9, TNFSF10, TNFSF11, TNFSF13B, TNFSF14, TNFSF18, TNFSF4, TNFSF8, TNIP1, TNIP3, TNRC6B, TNS4, TOGARAM2, TOR1AIP1, TOX, TOX2, TP53INP1, TPD52, TPK1, TPRG1, TRABD2A, TRAF3IP3, TRAF5, TRAK2, TRANK1, TRAT1, TRERF1, TRIB1, TRIB2, TRIM14, TRIP12, TRPA1, TRPS1, TRRAP, TSHR, TSHZ1, TSKU, TSPAN2, TSPAN5, TSSK3, TTC13, TTC39B, TTC39C, TTL, TUBA4A, TXLNB, TXNRD3, UBAC2, UBASH3A, UBASH3B, UBE2D3, UBE2E3, UBE2J1, UBE2N, UBE2T, UBE2W, UCHL5, UCP2, UCP3, UFL1, UGP2, UHRF2, UMODL1, UNC45B, UQCRC2, USO1, USP16, USP24, USP25, USP3, USP35, USP47, USP9X, UST, UTRN, UXS1, VAV3, VCL, VGLL4, VIPR2, VIT, VNN2, VOPP1, VPREB1, VPS50, VPS54, VRK2, VSIG1, VSIR, VSX1, VWA8, VWDE, VXN, WDFY1, WDFY2, WDR27, WDR37, WDR41, WDR49, WDR64, WDR7, WDR89, WIPF1, WNT10A, WT1, WWC3, WWOX, WWTR1, XBP1, XCL2, XCR1, XPNPEP1, XPO6, YBX3, YIPF6, YPEL1, YWHAQ, ZAP70, ZBED2, ZBTB10, ZBTB14, ZBTB18, ZBTB20, ZBTB24, ZBTB38, ZBTB43, ZC3H12D, ZC3H4, ZC3HAV1, ZC3HAV1L, ZC4H2, ZDHHC18, ZDHHC19, ZDHHC22, ZEB1, ZFP36L1, ZFP36L2, ZHX2, ZMAT3, ZMYM2, ZNF148, ZNF281, ZNF282, ZNF318, ZNF365, ZNF407, ZNF44, ZNF487, ZNF592, ZNF622, ZNF654, ZNF668, ZNF680, ZNF688, ZNF704, ZNF750, ZNF75D, ZNF764, ZNF80, ZNF831, ZSCAN25
Column: 41467_2020_19702_MOESM8_ESM.xlsx-Sheet2-Unnamed_4
Caption: from each cell type were compared with the remaining samples, and a total of 1**4**  Supplementary Data 4

Paper: PMC7672105 (part 2 of 4)
